Paper: PMC6145445
Gene lists read by software from the paper's tables and supplementary files (Rummagene). Names were converted to human gene symbols, whatever the organism studied; row order is not kept.

Column: mmc1.docx-0-Unnamed_0; mmc1.docx-1-Unnamed_0
Genes (7): ATF4 DDIT3 DNAJC3 NFE2L1 PPP1R15A TXNIP VCP
